Paper: PMC11330533
Source: Rummagene, which extracts columns of genes from supplementary tables. Genes are given as human symbols even where the study used another organism, and not in the table's order.

Column: 41598_2024_Article_69647.nxml-Table_2-Sources
Genes (7): CD82 CRYBG1 DENND2B KLF6 MMP11 SDCBP ST7
